Paper: PMC10798189
Source: Rummagene, which extracts columns of genes from supplementary tables. Genes are given as human symbols even where the study used another organism, and not in the table's order.

Column: v1.xml-Table_2-Unnamed_0; v1.xml-Table_3-Unnamed_0
Genes (14): CCL2 IL6 LCN2 EPO IGFBP7 CHI3L1 UMOD EGF B2M IL15 HAVCR1 SPP1 TIMP2 FGF23
